Paper: PMC10270765
Source: Rummagene, which extracts columns of genes from supplementary tables. Genes are given as human symbols even where the study used another organism, and not in the table's order.

Column: PPAR2023-4481354.nxml--Genes
Caption: treatment [16]. Furthermore, the results showed that PPARG was co-expressed with these immune checkpoints (**Table 3**)  Correlation between PPARG and immune checkpoints in estrogen receptor-positive BCCD274CTLA4HAVCR2LAG3PDCD1PDCD1LG2TIGITSIGLEC15
Genes (8): CD274, CTLA4, HAVCR2, LAG3, PDCD1, PDCD1LG2, SIGLEC15, TIGIT

Column: PPAR2023-4481354.pdf-22-ADORA2A
Genes (12): BTLA, CD160, CD244, CD274, CD96, CSF1R, CTLA4, HAVCR2, IL10, IL10RB, KDR, KIR2DL1

Column: PPAR2023-4481354.pdf-22-CCR1
Genes (7): CCR10, CCR4, CCR5, CCR7, CCR8, CR2, CX3CR1

Column: PPAR2023-4481354.pdf-22-CCL11
Genes (11): CCL13, CCL14, CCL15, CCL16, CCL17, CCL18, CCL19, CCL2, CCL20, CCL21, CCL22

Column: PPAR2023-4481354.pdf-22-CCL7
Genes (9): CCL8, CX3CL1, CXCL1, CXCL10, CXCL11, CXCL12, CXCL14, CXCL16, CXCL17

Column: PPAR2023-4481354.pdf-24-Unnamed_2
Genes (6): IL2RA, IL6, IL6R, KLRC1, KLRK1, LTA

Column: PPAR2023-4481354.pdf-24-Unnamed_6
Genes (5): CXCL5, CXCL6, CXCL8, CXCL9, XCL1
